Paper: PMC8086250
Gene lists read by software from the paper's tables and supplementary files (Rummagene). Names were converted to human gene symbols, whatever the organism studied; row order is not kept.

Column: jmedgenet-2019-106739supp001.xlsx-Supp_Table2-Supplementary_Table_2_Target_region_coverages_and_depths_for_sequencing_of_54_candidate_genes; jmedgenet-2019-106739supp001.xlsx-Supp_Table_6-Supplementary_Table_6_Number_of_uncommon_missense_variants_MAF_0_01_detected_in_cases_and_controls_by_gene
Genes (53): ALKBH3, ANAPC2, BUB1B, C6, CHEK2, CNKSR1, DNAJB4, DUOX1, EXO1, FANCA, FANCB, FANCC, FANCD2, FANCE, FANCG, FANCI, FBXO10, GANC, GTF2H4, KNTC1, LIG4, MKNK2, MMRN1, NAT10, OSGIN1, PAK4, PALB2, PARP1, PHF20L1, PIK3C2G, POLE, POLK, PSG6, PTGER3, PTX3, RAD52, RAD54B, RDM1, RECQL, REV3L, RIPK3, RNASEL, SLX4, SMC1A, SMG5, SNRNP200, SPHK1, SULT1C2, UHRF2, UPK2, WNT5A, XRCC1, ZFHX3

Column: jmedgenet-2019-106739supp001.xlsx-Supp_Table_3-Unnamed_1
Genes (52): ALKBH3, ANAPC2, BUB1B, C6, CHEK2, CNKSR1, DNAJB4, DUOX1, EXO1, FANCA, FANCB, FANCC, FANCD2, FANCE, FANCG, FANCI, FBXO10, GANC, GTF2H4, KNTC1, LIG4, MKNK2, MMRN1, NAT10, OSGIN1, PAK4, PALB2, PARP1, PHF20L1, PIK3C2G, POLE, POLK, PSG6, PTGER3, PTX3, RAD52, RAD54B, RDM1, RECQL, REV3L, RIPK3, RNASEL, SLX4, SMC1A, SMG5, SNRNP200, SPHK1, SULT1C2, UHRF2, UPK2, XRCC1, ZFHX3

Column: jmedgenet-2019-106739supp001.xlsx-Supp_Table_4-Supplementary_Table_4_Frequency_of_mutations_and_estimated_risks_of_EOC_in_candidate_genes_P_overall_0_05
Genes (35): ALKBH3, BUB1B, C6, CHEK2, CNKSR1, DUOX1, EXO1, FANCA, FANCC, FANCD2, FANCG, FANCI, GANC, KNTC1, LIG4, MKNK2, MMRN1, NAT10, OSGIN1, PARP1, PIK3C2G, POLE, PSG6, PTGER3, RAD52, RAD54B, RECQL, RIPK3, RNASEL, SMG5, SNRNP200, SPHK1, SULT1C2, UPK2, XRCC1
